Paper: PMC12516253
Source: Rummagene, which extracts columns of genes from supplementary tables. Genes are given as human symbols even where the study used another organism, and not in the table's order.

Column: ACN3-12-2036-s001.pdf-0-Unnamed_0
Genes (6): CD33, CD38, CD63, CX3CR1, CXCR2, SELL
